Source: Rummagene, which extracts columns of genes from supplementary tables. Genes are given as human symbols even where the study used another organism, and not in the table's order.

Genes (127): THBS1, ITIH4, C9, SCYL2, F9, DKK3, COMP, GPX3, FBLN1, C6, PPIA, HSP90B1, SERPINF1, AMH, ATRN, APOA4, IQGAP2, PCDHB1, SOD2, CSN2, FEN1, CRTAC1, SNAP25, MASP1, CLEC3B, CPA6, HSPA5, MYEF2, PFN1, RELN, APOA1, C4BPA, IGFBP2, ALB, TSPOAP1, ITIH2, ABCC3, ZFYVE9, TF, TTR, MYH9, PLG, SHBG, A2M, APCS, MGAM, CFH, FGG, SERPINH1, C5, BRD9, YWHAE, GC, PRG4, C7, THBS4, A1BG, LDHA, ITIH1, JCHAIN, APOE, PAH, LPA, KIF2B, F2, THBS3, PKM, C8A, IGLL1, PLTP, LAMA2, CFI, FGA, NPC2, YWHAZ, ATP2C2, SERPINF2, CRP, F5, C4A, PKLR, KCTD12, APOA5, CARMIL3, CPN1, COL10A1, WDR11, FABP3, APOB, PPP3R1, F10, C5orf34, XDH, APOC3, TGFBI, CFB, ECM1, CP, MGAT1, C1R, FN1, TPM3, ALDOA, SLC9C1, CHD1, VCL, ITIH3, COL1A2, SERPINA7, RBP4, SRY, RNASE4, GSN, C8B, EFEMP1, TPM4, AHSG, CSN1S1, CPLANE1, LAMB1, LUM, LVRN, C3, VTN, PZP, MFGE8, FGB
Column: Table_1.xlsx-TVV-neg_vs_TVV-pos__Stats-Gene_symbol
Caption: Proteomics data analysis. Data analysis sheets contain (i) the protein list of TV phenotype 1 (virus-negative) vs. phenotype 2 (virus-positive) with statistical analyses and includes UniProt accession number, gene symbol, log2 fold change (FC), FC, p-values and identification of common contaminants and (ii) the gene ontology (GO) analysis for protein class and molecular function using PANTHER classification system (pantherdb.org)  Click here for additional data file

Paper: PMC7674494
